Source: Rummagene, which extracts columns of genes from supplementary tables. Genes are given as human symbols even where the study used another organism, and not in the table's order.

Genes (137): A2M, ACTN1, AKR1C3, ALDH1A1, ALDH2, ANKRD1, APP, ARHGAP18, ART4, BGN, BMP4, BMX, C12orf75, CASP1, CASP4, CCL2, CCN2, CD34, CD81, CEACAM1, CEBPD, CFI, CIMAP1B, CLDN5, CLU, COL8A1, CREM, CTHRC1, CTNNAL1, CTSA, CYBA, DAB2, DHRS3, DNAJB4, DUSP23, DUSP5, EDN1, EFEMP1, EMC8, ENG, EPHX1, ESM1, FOXC2, FSCN1, GBP2, GIMAP4, GJA4, GRB10, HAPLN3, HBEGF, HERC2, HHEX, HLA-A, HLA-B, HLX, HMGA1, HMGN2, HOXD8, HOXD9, HSPA5, IER3, IFITM2, IL32, IL3RA, IMPDH2, ITM2B, IVNS1ABP, JUN, JUP, KRAS, LAP3, LAPTM4A, LGALS9, LMNA, LRRFIP1, MAP2K2, MDK, MFAP2, MGLL, MGP, MPC1, MT1E, MT2A, NFIB, NFKBIA, NHERF2, NNMT, NPDC1, NQO1, NR2F2, NT5E, NUDT4, PCLAF, PDLIM1, PLAAT4, PLK2, PLP2, PLPP1, PLSCR1, PLSCR4, POSTN, PPP1R14A, PRCP, PROCR, PRPSAP1, PSMB9, RAI14, RBP1, RGCC, RHOB, RNF187, S100A4, SELENOM, SLC38A2, SNCG, SOX18, SOX4, SPTBN1, STC1, STOM, SULF2, SULT1C4, TCIM, TFF3, TGM2, THBS1, TIMP1, TIMP3, TK1, TMEM204, TNFSF10, TUBA1C, TXNIP, TYMS, VMP1, VWA1, WSB1
Column: jciinsight-9-171821-s099.xlsx-CC_vs_CTRL_LECI_DE-Unnamed_0

Genes (261): A2M, ACAT2, ACTN1, ACTN4, ADAM15, ADIRF, AHNAK, AKR1C3, ALDH2, ANAPC15, ANGPT2, ANKRD1, APP, ARHGAP18, ARL4A, ATP5MC1, B2M, BCAP31, BGN, BMX, BNIP3L, BOLA3, BZW2, C12orf75, C19orf33, CARHSP1, CASP1, CASP4, CAV1, CCL2, CCL23, CCND1, CCPG1, CD320, CD34, CD81, CDC42EP5, CDK2AP2, CDKN1A, CDKN1C, CEACAM1, CEBPD, CENPW, CETP, CFI, CHCHD10, CIMAP1B, CIRBP, CISD3, CLDN11, CLMB, COX20, CRIM1, CSRP1, CTHRC1, CTSA, CXCL12, CYBA, DDX5, DTYMK, DUSP23, EBNA1BP2, EDN1, EFEMP1, EFEMP2, EID1, EIF1AX, EIF4EBP1, EIF5A, ENG, EPHX1, ESM1, EVL, FADS2, FAM174C, FASN, FCGRT, FN1, GALNT18, GASK1B, GBP2, GGH, GIMAP4, GIMAP7, GJA4, GRB10, GRN, H1-10, HAPLN3, HBEGF, HERC2, HEXA, HHEX, HLA-A, HLA-B, HLA-C, HLX, HMGA1, HMGN2, HOXD8, HSPA5, HSPE1, HTRA1, HYI, ID1, IER3, IFITM2, IFNGR1, IGFBP7, IL3RA, INSIG1, IQGAP1, ITGA10, ITGA6, ITGB1BP1, ITM2B, IVNS1ABP, JPT1, JUN, JUNB, KAT7, KRAS, LAP3, LAPTM4A, LAPTM4B, LBH, LMNA, LRMDA, LRRC32, LRRFIP1, LSM4, LXN, LY96, MAGED2, MALL, MAP1LC3A, MCTP1, MDFI, MDK, MEF2C, MFAP2, MFGE8, MGLL, MGMT, MGP, MGST1, MIF, MMP2, MT1E, MT2A, MYO1C, NAMPT, NDUFAF8, NDUFC1, NDUFS6, NEDD4L, NFKBIA, NHERF2, NHP2, NME1, NNMT, NQO1, NR2F2, NT5DC2, NT5E, NUCB1, P2RY6, PCBD1, PCYT2, PDCD5, PDLIM1, PDLIM4, PHLDA2, PKM, PLAAT4, PLEC, PLP2, PLSCR1, PLVAP, PLXNA2, PMP22, POLD2, POLR2L, POSTN, PPM1F, PPP1R14A, PPP1R14B, PRCP, PROX1, PRSS23, PSAP, PSMB9, PTGR1, PTTG1, PYCARD, RAB13, RAMP2, RANBP1, RBP1, RFNG, RGCC, RHOB, RHOJ, RNF187, ROMO1, RTN2, S100A10, S100A4, S100A6, SCD, SEC13, SEC14L1, SELENOM, SERPINE1, SIVA1, SLC12A2, SLC25A1, SLC38A2, SLCO2A1, SLIRP, SMS, SNCG, SNRNP25, SNRPF, SNRPG, SOCS3, SORBS2, SOX18, SOX4, SPHK1, SPSB1, SRM, STOM, SVIP, TCEAL4, TCIM, TFPI, TFPI2, TGFBI, TIE1, TIMP1, TIMP3, TK1, TMEM59, TNFRSF12A, TNFSF10, TRAPPC6A, TUBA1B, TUBA1C, TXN, TXNIP, TXNRD1, TYMS, UBE2L6, UCHL1, UQCC2, VMP1, VWA1, WSB1, YPEL3, ZFP36L2
Column: jciinsight-9-171821-s099.xlsx-CC_vs_CTRL_LECII_DE-Unnamed_0

Genes (225): A2M, ACAT2, ACE, ACTN1, ADIRF, AEBP1, AKR1C3, ALDH1A1, ALDH2, ANAPC15, APLP2, APP, ARHGAP18, ARL4A, ARL6IP5, ART4, ATP5MC1, B2M, BACE2, BANF1, BGN, BIRC5, BMX, BOLA3, C12orf75, CASP1, CASP4, CAV1, CCL2, CCPG1, CD320, CD81, CDC42EP5, CDK2AP2, CDKN1C, CEACAM1, CEBPD, CENPW, CETP, CFI, CIMAP1B, CLU, COX8A, CREM, CST3, CTHRC1, CTSA, CTSD, CTSS, CYBA, CYCS, DAB2, DBI, DDX5, DEPP1, DHRS3, DNAJA1, DNAJB4, DTYMK, DUSP23, EBNA1BP2, EDN1, EFEMP1, EFEMP2, EFNA1, EIF4EBP1, EIF5A, EMC8, EMP2, ENG, EPHX1, FADS2, FASN, FBXO32, FCGRT, FDFT1, FN1, FSCN1, GBP2, GGH, GIMAP4, GIMAP7, GJA4, GRB10, GRN, H2AZ1, H2AZ2, HAPLN3, HERC2, HEXA, HHEX, HLA-A, HLA-B, HLA-C, HLA-E, HLX, HMGA1, HMGN2, HOXD8, HOXD9, HSPA5, HSPE1, HSPG2, HTRA1, ICAM2, IER3, IGFBP7, IL1R1, IL3RA, IMPDH2, INSIG1, ITGB1BP1, ITM2B, IVNS1ABP, JPT1, JUN, KAT7, KRAS, LAP3, LAPTM4A, LGALS9, LRMDA, LRRC32, LRRFIP1, LSM3, LSM4, LSM5, LSM7, LXN, LY96, MAP1LC3A, MAP7D3, MDK, MFAP2, MFGE8, MGLL, MGP, MICOS10, MIF, MT1E, MT2A, NDUFAF8, NDUFC1, NFIB, NFKBIA, NHERF2, NHP2, NME1, NNMT, NPDC1, NQO1, NR2F2, NUCB1, NUDT4, OS9, PCBD1, PCLAF, PCYT2, PDLIM1, PKM, PLAAT4, PLEKHO1, PLK2, PLP2, PLPP1, PLSCR1, PLSCR4, POLD2, POSTN, PPP1R14A, PRCP, PSAP, PSMB9, PTTG1, RAI14, RBP1, RELN, RGCC, RHOB, RNF187, ROMO1, RPA3, S100A4, S100A6, SELENOM, SIVA1, SLC38A2, SLCO2A1, SMS, SNCG, SNRPB, SNRPF, SOCS3, SOX18, SOX4, SPARC, SQLE, SRGN, SRM, STK25, STOM, SULF2, SULT1C4, TCIM, TFF3, TFPI, TFPI2, TGM2, THBS1, TIE1, TIMP1, TK1, TMEM160, TMEM59, TNFSF10, TRAPPC6A, TUBA1B, TUBA1C, TXN, TXNIP, TYMS, UBC, VMP1, VWA1, WSB1
Column: jciinsight-9-171821-s099.xlsx-CC_vs_CTRL_LECIII_DE-Unnamed_0

Genes (233): A2M, ACAT2, ACTN1, ADIRF, ADISSP, AKR1C3, ALDH2, ANGPT2, APLP2, APP, APRT, ARHGAP18, ARHGDIA, ARHGDIB, ARL6IP5, ASRGL1, ATP5MC1, B2M, BGN, BNIP3L, BOLA3, C12orf75, C1QBP, CAV1, CCL2, CCL23, CCN2, CCPG1, CD34, CD81, CDK2AP2, CEBPD, CETP, CFI, CHCHD10, CISD3, CKS1B, CKS2, COL8A1, COX20, CREM, CTHRC1, CTSA, CTSB, CYBA, CYCS, DCTPP1, DECR1, DEPP1, DHCR24, DHFR, DHRS3, DNAJC9, DUSP23, DYNC2I2, EDN1, EFEMP2, EIF4EBP1, EIF5A, EMC8, ENG, ERGIC1, ESAM, EXOC6, FABP4, FABP5, FASN, FCGRT, FDFT1, FN1, GAS6, GBP2, GCHFR, GIMAP4, GIMAP7, GJA4, GRN, GSTO1, GTF3A, HAPLN3, HLA-A, HLA-B, HLA-C, HLX, HMGA1, HOXD8, HOXD9, HRAS, HSP90B1, HSPE1, HSPG2, HTRA1, HYI, IER3, IFRD2, IGFBP7, IL3RA, ITM2B, IVNS1ABP, JPT1, JUN, JUNB, JUP, KAT7, LAP3, LAPTM4A, LRRC32, LRRFIP1, LXN, LY96, LYRM1, MALL, MAP1LC3A, MFAP2, MGLL, MGP, MMAB, MRPL12, MRPL14, MRPL27, MRPL52, MRPS12, MT1E, MTUS1, MVP, NDUFAF4, NDUFAF8, NES, NFKBIA, NHP2, NME1, NNMT, NOP16, NPDC1, NR2F2, NT5DC2, NT5E, ODC1, OS9, PCBD1, PCYT2, PDCD5, PDGFB, PDIA3, PDLIM1, PDLIM4, PGP, PHF19, PLAAT4, PLEKHO1, PLSCR1, POLD2, POLE4, POSTN, PPM1F, PPP1R14A, PRCP, PRELID1, PROCR, PRSS23, PSAP, PSMB8, PTGR1, PTS, PYCR1, RAB13, RAD23A, RAI14, RANBP1, RBP1, RHOB, RNASE1, RNF187, RPL22L1, RPL39L, S100A11, S100A4, SAC3D1, SCD, SELENOM, SELENOW, SERPINE1, SGK1, SH3BGRL, SIGMAR1, SIVA1, SLC38A2, SLCO2A1, SNRPD1, SOCS3, SORBS2, SOX18, SOX4, SPARC, SQLE, SRGN, SRM, SRPX, SRSF2, STK25, STOM, SULF2, SVIP, TCIM, TFF3, TFPI, TFPI2, TGFBI, TGM2, THBS1, TIE1, TIMCC, TIMM13, TIMP1, TMEM59, TNFSF10, TOMM40, TPD52, TRAPPC6A, TRIB3, TSPAN6, TXNIP, TXNL4A, TXNRD2, UBALD2, UBC, UBE2S, UBL7, VMP1, VWA1, WSB1, YPEL3, YPEL5
Column: jciinsight-9-171821-s099.xlsx-CC_vs_CTRL_LECIV_DE-Unnamed_0

Genes (275): A2M, ABCG1, ACAT2, ACTN1, ACTN4, ADAM15, ADISSP, AEBP1, AKR1C3, ALDH2, AMD1, ANAPC15, ANKRD1, APP, APRT, ARHGAP18, ARHGDIB, ARL4A, ARL6IP1, ASRGL1, ATP5MC1, B2M, BGN, BOLA3, C1QBP, CALCOCO2, CASP4, CAV1, CCDC124, CCL2, CCNB1, CCNB2, CCND1, CCND3, CCNL1, CCPG1, CD34, CD81, CDK1, CDK2AP2, CDKN1C, CEACAM1, CEBPD, CENPF, CETP, CFI, CHCHD10, CIMAP1B, CISD3, COA4, CRIM1, CSRP1, CST3, CTHRC1, CTSA, CYBA, CYCS, DCTPP1, DCXR, DDX21, DECR1, DEF8, DEPP1, DHCR24, DHCR7, DHRS3, DLGAP5, DUSP23, EBNA1BP2, EDN1, EFEMP2, EFNB1, EIF1AX, EIF4EBP1, EIF5A, EIF5AL1, EMC8, EMP1, ENG, EPHX1, ERG28, ERGIC1, ESM1, EVL, EXOC6, FADS2, FAM174C, FASN, FCGRT, FDFT1, FN1, FOXC2, FST, GAS6, GBP2, GCSH, GIMAP4, GIMAP7, GINS2, GJA4, GNL3, GRN, GSN, GSTO1, GTF3A, GUSB, HAPLN3, HBEGF, HHEX, HLA-A, HLA-B, HLA-C, HLA-E, HLX, HMGA1, HMGCS1, HOXD8, HOXD9, HRAS, HSPE1, HSPG2, HTRA1, IDI1, IER3, IFRD2, IGFBP7, IL13RA1, IL3RA, IMP3, INSIG1, ITGB1BP1, ITM2B, IVNS1ABP, JUN, JUNB, KAT7, KPNA2, LAP3, LAPTM4A, LDLR, LIMCH1, LRRC59, LRRFIP1, LXN, LY96, MAP1LC3A, MCRIP2, MDK, MFAP2, MFGE8, MGLL, MGP, MMAB, MRPL12, MRPL41, MRPL52, MRPS12, MSMO1, MT1E, MT1X, MVD, MXD3, NAMPT, NDUFAF8, NFKBIA, NHP2, NME1, NME4, NNMT, NOP16, NPDC1, NQO1, NR2F2, NT5DC2, NT5E, NUCB1, NUDT8, NUSAP1, ODC1, PCBD1, PCYT2, PDCD5, PDLIM1, PDLIM4, PGP, PHB1, PHLDA2, PLAAT4, PLEKHO1, PLSCR1, PNRC1, POLD2, POP7, POSTN, PPP1R14A, PPP1R14B, PRCP, PRELID1, PROCR, PRSS23, PSAP, PSMB8, PSMB9, PTGR1, PTTG1, PYCR1, RAB13, RAB5IF, RAD23A, RBP1, RGCC, RHOB, RHOJ, ROBO4, RPL22L1, RPS19BP1, S100A4, S100A6, SAC3D1, SCD, SEC14L1, SELENOW, SERPINE1, SGK1, SH3BGRL, SLC38A2, SLCO2A1, SLIRP, SMAD9, SMS, SNCG, SNRNP25, SOCS3, SORBS2, SOX18, SOX4, SPARC, SQLE, SRGN, SRM, SRPX, SRSF2, STOM, SULF2, TAPBP, TCIM, TFPI, TFPI2, TGFBI, TGM2, TIMM17A, TIMM8B, TIMP1, TMEM59, TNFSF10, TOMM40, TOP2A, TPD52, TRAPPC6A, TXN, TXNIP, TXNL4A, TXNRD1, TXNRD2, UBALD2, UBB, UBC, UBE2C, UBE2L6, UBL7, VMP1, VWA1, WSB1, YPEL3, ZFP36L2
Column: jciinsight-9-171821-s099.xlsx-CC_vs_CTRL_LECV_DE-Unnamed_0

Genes (808): A2M, ABCF1, ABLIM1, ACAT2, ACLY, ACTN1, ADAM10, ADAR, ADCY9, ADGRA2, ADGRF5, ADM, ADPGK, AEBP1, AFAP1L1, AGPAT1, AHNAK, AHSA1, AIMP1, AKR1B1, AKR1C2, AKR1C3, AKT1S1, ALDH2, ALDOA, ANAPC15, ANG, ANKRD11, ANKRD12, ANKRD17, ANKRD55, ANKZF1, ANXA4, AOPEP, AP3B1, APEX2, APH1A, APH1B, ARF4, ARFIP2, ARGLU1, ARHGAP18, ARHGDIA, ARHGEF15, ARL2BP, ARL4A, ARL5A, ARL6IP1, ARRDC1, ART4, ASB3, ASB7, ATP5MC1, ATP5ME, ATP5MK, ATP6AP2, ATP6V1B2, ATRX, ATXN10, B2M, BACE2, BANF1, BAX, BCL2L1, BCL7A, BEX4, BGN, BIN3, BIRC5, BKGD, BLMH, BMP4, BMPR2, BMX, BOLA3, BPNT2, BRD2, BRD7, BRWD1, BTG1, BTRC, C19orf53, C1R, C1orf115, C2CD4B, C6orf62, C6orf89, CALCOCO2, CALM3, CAPG, CAPN2, CASP4, CAV1, CCDC127, CCDC174, CCN2, CCND2, CCNH, CCNL1, CCPG1, CD14, CD200, CD320, CD34, CD38, CD81, CDC42, CDK2AP2, CDKN1A, CDKN1C, CEACAM1, CEBPD, CEBPZ, CEMIP2, CENPM, CENPW, CETP, CFAP97, CFI, CHMP4A, CHPT1, CIBAR1, CIMAP1B, CIRBP, CISD3, CKLF, CKS1B, CKS2, CLEC14A, CLIC4, CLN5, CLPTM1L, CLU, CMPK1, CNIH1, COIL, COL8A1, COLGALT1, COMMD7, COMTD1, COX15, COX20, CPLANE1, CRELD2, CRIM1, CSRP1, CST3, CSTF3, CTBP1, CTDSP1, CTHRC1, CTNNB1, CTNNBL1, CTSD, CTSF, CTSL, CUL2, CYB5R1, CYBA, CYCS, DAP, DAZAP1, DBI, DCAF11, DCXR, DDA1, DDAH1, DDB2, DDX10, DDX39A, DDX5, DEF8, DEPP1, DHCR24, DHCR7, DHRS12, DHRS3, DIAPH2, DMTN, DNAJA1, DNAJB4, DNAJC10, DNAJC4, DNAJC9, DNASE2, DOCK9, DPP7, DRAM1, DRC4, DSTN, DUSP23, DYNC1H1, DYNC1I2, DYNC1LI1, DYNC2I2, DYNLL2, DYNLT2B, E2F6, EBNA1BP2, EBP, EDN1, EEA1, EFEMP1, EFNA1, EFNB1, EGR1, EIF2B1, EIF2D, EIF4A3, EIF4EBP1, EIF4G3, EIF5A, ELAC2, ELAPOR2, ELL2, ELOVL1, EMC7, EMP1, EMP2, ENAH, ENG, EPHX1, ERGIC1, ESAM, ESM1, ETS2, EXOC3, EXOC3L1, EXOSC8, FADS1, FADS2, FAM162B, FAM241A, FAM43A, FARP1, FASN, FBXL12, FBXL17, FBXO25, FBXO45, FBXO9, FBXW5, FCGRT, FDFT1, FDX1, FDXR, FERMT2, FGF13, FKBP5, FLRT2, FNIP2, FOS, FOXO1, FRA10AC1, FSCN1, FUCA1, GAA, GABARAPL1, GADD45A, GADD45B, GALNT1, GALNT18, GAS6, GASK1B, GBP2, GCLC, GDF15, GFRA1, GGH, GIMAP7, GINM1, GIPC1, GJA4, GLRX, GLS, GMPS, GNG5, GOLGA4, GOLGA5, GOLGA7, GPR146, GRK4, GRN, GSDMD, GSDME, GSN, GSPT1, GSS, GTF2A2, GUCY1A1, H1-10, H2AZ1, H2AZ2, HABP4, HADHB, HAPLN3, HDAC1, HECW2, HELQ, HERC2, HERPUD1, HEXA, HEY1, HHEX, HINT2, HLA-A, HLA-B, HLA-C, HLA-E, HMGA1, HMGCS1, HMGN1, HMGN2, HNRNPH1, HNRNPM, HOXD8, HOXD9, HP1BP3, HPCAL1, HRAS, HSD17B2, HSPA5, HSPE1, ID1, IDH3B, IDI1, IER3, IFI27L1, IFIH1, IFRD1, IFRD2, IFT43, IGBP1, IGFBP7, IL1R1, IL3RA, IL6ST, IL7, IMP4, INF2, INSIG1, IRF2BP2, ISG20, ITFG1, ITGAE, ITGAV, ITGB1BP1, ITGB3, ITM2B, ITM2C, ITPR2, IVNS1ABP, JPT1, JUN, JUNB, JUP, KANK1, KAT7, KBTBD11, KCTD12, KCTD6, KDSR, KIAA1671, KLF3, KLHDC8B, KRAS, KRR1, KRT10, LAGE3, LAMP2, LAMP3, LAPTM4A, LARP1, LBH, LBR, LDHA, LDLR, LEPR, LEPROT, LGALS9, LGMN, LHFPL6, LIMCH1, LIMS1, LMNA, LPIN2, LRCH4, LRMDA, LRRC59, LRRC8A, LSM1, LSM2, LSM4, LTB, LXN, LY6E, LY96, LYRM1, LYRM4, LZTS2, MAGED2, MAN2B2, MANF, MAP1LC3A, MAP2K3, MAP2K7, MAP3K11, MAP3K8, MAP4K5, MAPK6, MARVELD1, MCAM, MCFD2, MCL1, MDK, MDM2, MEAF6, MED10, MED19, MED28, MED30, MEF2A, METRN, METRNL, METTL16, METTL26, METTL3, MFAP2, MFGE8, MGLL, MGMT, MGP, MIF, MLEC, MLXIP, MMAB, MMP17, MMRN1, MORN2, MPHOSPH6, MRPL11, MRPL14, MRPL20, MRPL23, MRPL24, MRPL4, MRPL52, MRPL54, MRPS11, MRPS16, MRPS26, MSANTD3, MT1E, MT2A, MTERF4, MTHFD1L, MTHFD2, MTMR14, MTMR2, MTRF1L, MXRA7, MYL6B, MYO10, MYO1C, MZT1, NAMPT, NAPRT, NAXE, NCOA4, NDFIP1, NDUFA10, NDUFA9, NDUFAF8, NDUFB6, NDUFS4, NDUFS6, NDUFV3, NEDD4L, NENF, NES, NFKBIA, NHERF2, NHP2, NHSL2, NIFK, NIN, NKIRAS2, NME1, NMRAL1, NNMT, NOP16, NOP56, NQO1, NQO2, NR2F2, NSA2, NT5C3A, NT5DC2, NTN4, NUCB1, NUCKS1, NUDT1, NUDT3, NUDT4, NUDT8, ODC1, ODF2L, OXA1L, OXR1, P4HA3, PABPN1, PALD1, PALMD, PAPSS1, PCBP4, PCLAF, PCMTD1, PCNA, PCTP, PDAP1, PDCD4, PDCD7, PDE9A, PDIA5, PDLIM1, PEF1, PEPD, PFDN4, PGM2L1, PGP, PGRMC2, PHF14, PHF23, PHLDA2, PHLDA3, PIGC, PITPNB, PKIG, PKM, PLA1A, PLA2G4A, PLAAT4, PLD1, PLP2, PLPP2, PLSCR1, PLSCR4, PMVK, PNISR, PNKD, PNPLA2, PNPLA4, POLD2, POLR2E, POLR2G, PON2, POSTN, PPFIBP1, PPM1F, PPM1G, PPP1R14A, PPP1R9A, PPP4R1, PPP6R3, PRCP, PRDX3, PRKAR2A, PRMT2, PROCR, PROX1, PRPF19, PRPSAP1, PRSS23, PSAP, PSENEN, PSMB8, PSMB9, PSMD13, PSME3, PTBP3, PTDSS2, PTGES3, PTGS2, PTOV1, PTP4A1, PTP4A2, PTPMT1, PTPN2, PTRH2, PTTG1, PUDP, PURA, PYCARD, QDPR, RAB11FIP1, RAB13, RAB8A, RAC2, RAC3, RAMP2, RAMP3, RANBP1, RASIP1, RBM22, RBM25, RBP1, RELN, RFXANK, RGCC, RHEB, RHOB, RHOJ, RIPK2, RITA1, RMND1, RNF19A, ROCK1, RPA3, RPAIN, RPGR, RPN1, RPS6KB2, RRAGC, RRM2, RTN2, RUNX1T1, S100A4, S100A6, SAP18, SCARB2, SCD, SCYL1, SDCBP, SDF2L1, SDR39U1, SEC61A1, SELENOM, SELENON, SELENOO, SELENOP, SELENOS, SERPINH1, SF3B3, SF3B4, SGIP1, SH3BGRL, SH3D19, SH3GLB1, SIRT2, SIVA1, SIX5, SKIL, SLBP, SLC12A2, SLC25A1, SLC35F6, SLC38A2, SLC40A1, SLC9D1, SLCO2A1, SLIRP, SMAGP, SMYD3, SNAPIN, SNCG, SND1, SNF8, SNRK, SNRNP25, SNRPB, SNRPF, SOCS3, SOD2, SOX18, SOX4, SP100, SPATC1L, SPHK1, SPRYD4, SPSB1, SQLE, SRGN, SRM, SRP54, SRPK2, SRPX, SS18, SSBP2, ST6GAL1, STARD3NL, STAT1, STING1, STK24, STK25, STOM, SUCLG1, SULF2, SURF4, SVIL, SYAP1, TBC1D10A, TBC1D15, TCEAL4, TCF7L1, TCIRG1, TERF1, TERF2IP, TFPI, TFPI2, TGFB1, TGM2, THBS1, THOC3, THRAP3, TIMP1, TK1, TM2D3, TMCO1, TMED5, TMEM115, TMEM120A, TMEM121, TMEM123, TMEM126A, TMEM138, TMEM160, TMEM167A, TMEM179B, TMEM59, TNFRSF1B, TNFRSF21, TNFSF10, TOMM22, TP53I3, TP53INP2, TPRA1, TRAF2, TRAM1, TRAPPC4, TRAPPC6A, TRIAP1, TRIM13, TRIP12, TRNAU1AP, TSC22D3, TSPAN5, TSPAN6, TST, TTC19, TUBA1B, TUBA1C, TUBA4A, TUBB, TUBG1, TUSC3, TWF2, TXNDC17, TXNIP, TXNRD1, TYMS, UBD, UBE2L6, UBE2N, UBE2V1, UBL4A, UBR3, UBXN4, UGP2, USO1, USP11, USP13, USP16, USP8, UVRAG, UXS1, VAMP4, VAMP8, VAT1, VDAC1, VPS28, VWF, WAPL, WARS1, WARS2, WDR13, WDR18, WFS1, WIPF1, WSB1, WTAP, YIPF6, YPEL2, YPEL3, YPEL5, YWHAQ, ZBTB20, ZC2HC1A, ZC3H7A, ZC3H7B, ZDHHC24, ZDHHC4, ZFP36, ZFP36L1, ZFP36L2, ZMYM3, ZNF277, ZNF354A, ZNF428
Column: jciinsight-9-171821-s099.xlsx-CC_vs_CTRL_LECVI_DE-Unnamed_0

Genes (1831): A2M, AAAS, AAGAB, AAMP, ABCE1, ABCF1, ABHD11, ABHD2, ABI2, ABLIM1, ACAP2, ACAT2, ACIN1, ACLY, ACOT13, ACP1, ACTN1, ACTN4, ACTR3, ACVR2B, ACYP1, ADAM15, ADCY4, ADD3, ADGRE5, ADGRL4, ADI1, ADIPOR1, ADISSP, ADPGK, ADRM1, AGBL5, AGFG1, AGFG2, AGGF1, AGO2, AGPAT1, AHNAK, AHSA1, AIDA, AIMP1, AIMP2, AIP, AK2, AKIP1, AKR1B1, AKR7A2, ALDH1A1, ALDH2, ALDH7A1, ALG14, ALKBH7, ALYREF, AMD1, AMZ2, ANAPC15, ANKRD1, ANKRD11, ANKRD12, ANKRD13A, ANKRD40, ANKRD50, ANP32A, ANP32E, ANXA1, ANXA11, ANXA4, ANXA6, AP1AR, AP1S1, AP1S2, AP2A2, AP3D1, AP3S1, APBB2, APLP2, APMAP, APP, ARAF, ARF3, ARF4, ARHGDIA, ARHGEF12, ARHGEF28, ARID5B, ARL2, ARL3, ARL6IP5, ARPC1A, ARPC2, ARPC5, ARPC5L, ARPP19, ASAH1, ASF1B, ASL, ASMTL, ASPH, ASXL1, ATAD3A, ATAD5, ATE1, ATIC, ATP11B, ATP11C, ATP1B1, ATP5MC1, ATP5MC3, ATP5ME, ATP5MK, ATP6AP1, ATP6V0A2, ATP6V0B, ATP6V0E1, ATP6V0E2, ATRX, ATXN10, ATXN2, ATXN7L3, AUP1, AURKAIP1, AVEN, AXL, B2M, B4GALT5, B4GALT7, BABAM1, BANF1, BAX, BAZ1B, BAZ2A, BBC3, BCAR1, BCAS2, BCAT1, BCL10, BCL2L2, BCL7B, BCLAF1, BDP1, BECN1, BET1, BFAR, BGN, BIRC5, BIRC6, BLMH, BLOC1S1, BMAL2, BMX, BNIP3L, BOD1, BOLA3, BOP1, BORCS6, BORCS8, BRCA1, BRCC3, BRD2, BRMS1, BRWD1, BSDC1, BST1, BUD31, C12orf75, C19orf53, C1QBP, C1orf115, C1orf122, C1orf159, C22orf39, C4orf46, C5orf24, C6orf141, C6orf62, C8orf58, CA2, CACYBP, CALCOCO2, CALHM2, CALM1, CALM3, CALR, CALU, CAMSAP2, CAMTA1, CAPN2, CAPN7, CAPNS1, CAPS, CAPZA1, CARD16, CARD19, CARM1, CARS1, CASKIN2, CASP1, CASP4, CASP8AP2, CAV1, CAVIN1, CAVIN2, CBFB, CBR1, CBX1, CBX3, CBX5, CBX6, CCDC107, CCDC12, CCDC167, CCDC25, CCDC50, CCDC59, CCDC6, CCDC71L, CCDC85B, CCL2, CCN1, CCN2, CCNA2, CCNB1, CCNB2, CCNC, CCND1, CCNDBP1, CCNE2, CCNI, CCNL2, CCNQ, CCPG1, CCT3, CCT4, CCT5, CCT7, CCT8, CCZ1B, CD320, CD36, CD40, CD63, CD74, CD81, CD9, CDC123, CDC20, CDC25B, CDC27, CDC42, CDC42EP1, CDC42EP5, CDC5L, CDCA7, CDCA7L, CDCA8, CDH13, CDH5, CDK12, CDK16, CDK2AP2, CDK4, CDK6, CDKN1A, CDKN1C, CDKN3, CDT1, CEACAM1, CEBPB, CEBPD, CEBPG, CENPA, CENPB, CENPE, CENPF, CENPH, CENPM, CENPN, CENPU, CENPV, CENPW, CEP55, CEPT1, CERS6, CERT1, CETP, CFAP410, CFDP1, CFL2, CHAF1A, CHAF1B, CHAMP1, CHCHD1, CHCHD2, CHD1L, CHEK1, CHMP3, CHP1, CHPF, CHST14, CIAO2A, CIAO2B, CIB1, CIBAR1, CIMAP1B, CIRBP, CKLF, CKS1B, CLCN3, CLDN5, CLEC14A, CLEC2B, CLIC4, CLIP1, CLPX, CLSPN, CMC1, CMTM7, CNBP, CNIH4, CNOT6L, CNOT7, CNOT9, CNP, CNPY2, CNRIP1, CNTNAP3B, COA3, COA6, COA7, COL8A1, COL9A3, COMMD3, COMMD8, COPB1, COPS5, COPS6, COPS7A, COPS8, COQ2, COQ4, COTL1, COX10, COX14, COX17, COX20, COX6A1, COX8A, CPNE1, CPSF6, CPTP, CREB3L2, CREBRF, CREM, CRIM1, CRIPT, CRLS1, CRTAP, CRTC2, CRYZL1, CS, CSE1L, CSGALNACT1, CSK, CSNK1G2, CSNK2B, CSRP1, CSRP2, CST3, CSTPP1, CTBP2, CTDSPL, CTHRC1, CTNNB1, CTNNBL1, CTSA, CTSC, CTSF, CTSS, CTSZ, CTTN, CWC15, CWC27, CXCL2, CYB561, CYB5B, CYB5R1, CYB5R3, CYBA, CYC1, CYCS, CYREN, CYRIA, CYRIB, CYSTM1, CYTH2, DBF4, DBI, DBNL, DCAF10, DCBLD2, DCP2, DCTN2, DCTPP1, DCUN1D1, DCXR, DDA1, DDB1, DDHD2, DDT, DDX1, DDX10, DDX17, DDX18, DDX19A, DDX19B, DDX21, DDX39A, DDX41, DDX42, DDX46, DDX55, DEF8, DEK, DENND10, DENND1A, DENR, DERA, DERL1, DEXI, DHCR24, DHRS3, DHX29, DHX33, DHX57, DIAPH3, DLC1, DLD, DLGAP5, DMAC1, DNAJA2, DNAJC1, DNAJC10, DNAJC15, DNAJC3, DNAJC9, DNASE2, DNMT1, DNPH1, DOT1L, DPCD, DPH7, DR1, DRAM1, DRAM2, DRC8, DSN1, DSTN, DTL, DTYMK, DUSP18, DUSP22, DUSP23, DUSP4, DUSP7, DUT, DVL2, DYNC1H1, DYNC1I2, DYNC2I2, DYRK4, E2F1, E2F3, EAPP, EBNA1BP2, ECHS1, ECSIT, EDN1, EDNRB, EFEMP1, EFEMP2, EHD2, EHD4, EI24, EIF1AX, EIF2AK4, EIF2B1, EIF2B3, EIF2D, EIF2S1, EIF2S3, EIF3A, EIF3B, EIF3E, EIF3J, EIF3M, EIF4B, EIF4EBP1, EIF4EBP2, EIF4G2, EIF4H, EIF5, EIF5A, EIPR1, ELAVL1, ELK1, ELOC, ELP5, EMC6, EMC9, EMD, EMG1, EMP2, EMP3, ENG, ENO1, ENSA, ENTREP3, ENY2, EP400, EPB41L2, EPHX1, EPRS1, EPS8L1, ERAP1, ERCC1, ERG, ERG28, ERGIC1, ERICH1, ESD, ESF1, ESS2, ETNK1, EXOC6, EXOSC5, EXOSC8, EZH2, FABP7, FAHD2B, FAIM, FAM111B, FAM174C, FAM204A, FAM20C, FAM229B, FAM3C, FAM43A, FAM50A, FAM76B, FAM89B, FANCD2, FARSA, FASTKD4, FBL, FBLIM1, FBXO22, FBXO30, FBXO5, FBXO7, FBXW11, FCGRT, FDFT1, FEM1B, FEN1, FEZ1, FEZ2, FHL3, FJX1, FKBP3, FKBP4, FLOT1, FOXM1, FOXO3, FSCN1, FST, FSTL1, FUS, FUZ, FXN, FXYD3, FYN, G6PD, GAB3, GABARAPL1, GADD45A, GADD45B, GALNT18, GANAB, GARRE1, GAS2L1, GASK1B, GBP1, GCA, GCC2, GCLM, GCSH, GEMIN4, GFER, GGA1, GGH, GHITM, GID4, GIMAP4, GIMAP7, GIMAP8, GJA4, GLB1, GLMP, GLO1, GLOD4, GLRX, GLRX2, GLRX3, GLRX5, GLT8D1, GLUD1, GMFG, GMNN, GMPPB, GNB1, GNB1L, GNB2, GNG5, GNPNAT1, GNPTG, GOLGA4, GOLGA7, GOLIM4, GOPC, GPAA1, GPAT3, GPATCH4, GPI, GRAMD2B, GRB10, GRB2, GRINA, GRN, GTF2A2, GTF2H5, GTF3A, GTF3C5, GTPBP4, GTSE1, GUCD1, GXYLT1, H1-0, H2AX, H2AZ1, H2AZ2, H3-3B, H4C3, HADHB, HAPLN3, HAPSTR1, HARS1, HAX1, HDDC2, HDLBP, HECTD1, HELLS, HERC1, HERPUD1, HES1, HES6, HEXB, HHEX, HHIP, HIGD2A, HIKESHI, HINFP, HINT2, HIRIP3, HIVEP3, HLA-A, HLA-B, HLA-C, HLA-DRA, HLA-DRB1, HLA-DRB5, HLA-E, HLX, HM13, HMCES, HMG20B, HMGA1, HMGB1, HMGB2, HMGB3, HMGN1, HMGN2, HMGXB3, HMMR, HNRNPA0, HNRNPA2B1, HNRNPA3, HNRNPAB, HNRNPC, HNRNPD, HNRNPDL, HNRNPF, HNRNPH1, HNRNPH3, HNRNPL, HNRNPM, HNRNPR, HNRNPU, HOXB6, HOXB8, HOXB9, HOXD1, HOXD8, HRAS, HSBP1, HSD17B10, HSD17B12, HSP90AA1, HSPA4, HSPA5, HSPA9, HSPBP1, HSPD1, HSPE1, HTRA1, IBTK, ICAM2, ID1, IDH3G, IFI6, IFITM2, IFITM3, IFNAR1, IFNGR2, IFRD2, IFT20, IFT22, IFT43, IGF2BP3, IGFBP4, IGFBP5, IGFBP7, IL10RB, IL13RA1, IL3RA, IL6ST, ILF2, ILF3, IMMT, IMP3, IMPDH1, INF2, INKA1, INPP5F, INTS9, IPO5, IPO9, IRAK1, ISCA1, ISCA2, ISY1, ITGA10, ITGA3, ITGA5, ITGA6, ITGAE, ITGB1BP1, ITM2B, ITPR2, ITSN2, IVNS1ABP, IWS1, JAK1, JOSD2, JPT1, JTB, JUN, JUNB, JUP, KARS1, KAT7, KCMF1, KCTD12, KDM1A, KDM4A, KGD4, KHDRBS1, KHDRBS3, KIAA0232, KIF20A, KIF20B, KIFC1, KLHDC2, KLHL7, KMT2B, KMT2C, KMT2E, KMT5B, KPNA2, KPNA4, KPNB1, KRAS, KRT10, KRT8, KXD1, LAMP2, LAMTOR5, LAPTM4A, LARP7, LARS1, LDB2, LDHA, LEPR, LEPROT, LEPROTL1, LETMD1, LGALS3, LIFR, LIG1, LIN7C, LMNA, LONP2, LRCH4, LRMDA, LRPAP1, LRRC32, LRRC45, LRRC47, LRRC58, LRRC59, LRRFIP1, LRRFIP2, LSM2, LSM3, LSM4, LSM5, LSM6, LSM7, LTV1, LUC7L2, LUZP1, LY96, LYPLA2, LYRM1, LYSMD2, MACO1, MAGOH, MAGOHB, MALSU1, MAML2, MAP1B, MAP1LC3A, MAP1LC3B, MAP1S, MAP2K2, MAP3K1, MAP3K3, MAP4, MAP4K5, MAP7D3, MAPDA, MAPK14, MAPK1IP1L, MAPK3, MAPKAP1, MAPKAPK5, MAPRE1, MARK3, MARK4, MAT2A, MAVS, MAX, MAZ, MBNL1, MBOAT2, MCAT, MCM2, MCM5, MCM6, MCM7, MCRIP2, MCTS1, MCUB, MDH2, MDK, ME2, MECP2, MED10, MED19, MED21, MED28, MED31, MEF2A, MEF2C, MEIS2, METRN, METTL26, METTL8, MFAP2, MFNG, MFSD12, MGLL, MGMT, MGP, MGRN1, MGST2, MIA, MICOS10, MICOS13, MIEF1, MIF, MIF4GD, MIMS1, MKI67, MKKS, MLF2, MLLT11, MLST8, MLX, MMAB, MMS19, MON1A, MON1B, MOSPD3, MPHOSPH6, MPHOSPH8, MPLKIP, MPRIP, MPZL1, MRC1, MRPL12, MRPL14, MRPL18, MRPL19, MRPL21, MRPL22, MRPL23, MRPL24, MRPL3, MRPL33, MRPL34, MRPL4, MRPL42, MRPL47, MRPL48, MRPL49, MRPL50, MRPL51, MRPL52, MRPL55, MRPL57, MRPL58, MRPL9, MRPS10, MRPS12, MRPS14, MRPS15, MRPS16, MRPS18C, MRPS2, MRPS23, MRPS25, MRPS27, MRPS30, MRPS34, MRPS5, MRPS6, MRPS7, MSH6, MSRA, MSRB2, MSRB3, MT-ATP6, MT-CO3, MT-ND1, MT-ND2, MT-ND3, MT-ND4, MT-ND5, MT1E, MT1X, MT2A, MTCH2, MTF2, MTFP1, MTG2, MTHFD1L, MTHFD2, MTIF3, MTMR2, MTPN, MTSS1, MVB12A, MYBL2, MYCT1, MYD88, MYG1, MYL12A, MYL9, MYO19, MYO1B, MYO1D, MZT1, NAA20, NAA50, NAAA, NAALADL1, NANS, NARF, NASP, NCAPG, NCAPG2, NCBP3, NCOR2, NDC1, NDUFA12, NDUFA2, NDUFA6, NDUFA7, NDUFAF2, NDUFAF3, NDUFAF6, NDUFAF8, NDUFB10, NDUFB11, NDUFB2, NDUFB3, NDUFB4, NDUFB6, NDUFC1, NDUFS7, NDUFS8, NDUFV1, NECTIN3, NELFCD, NELFE, NENF, NFIB, NFKBIA, NFU1, NGFR, NHERF2, NHP2, NIFK, NIN, NIPSNAP3A, NKIRAS2, NME1, NME4, NMRK1, NMT2, NNT, NOC3L, NOL6, NOL7, NOLC1, NOP16, NOP53, NOP56, NOP58, NOPCHAP1, NOTCH4, NPHP4, NPM3, NQO1, NR2C2AP, NR2F2, NRM, NRN1, NRP2, NSRP1, NSUN5, NSUN6, NT5C, NT5C3B, NT5E, NTHL1, NUBP2, NUCKS1, NUCLEOLIN, NUDCD2, NUDT1, NUDT14, NUDT3, NUS1, NUSAP1, NUTF2, NXT1, OAF, OARD1, OCIAD1, ODC1, ORC6, ORMDL1, OSBPL1A, OSBPL8, OSER1, OTUD4, OTUD5, PA2G4, PABPC4, PABPN1, PACC1, PAF1, PAFAH1B1, PAIP1, PAIP2, PANK3, PAQR8, PARP1, PARP4, PAWR, PBK, PCBD1, PCBP1, PCGF2, PCLAF, PCMTD1, PCNA, PCNX4, PCYT2, PDAP1, PDCD4, PDCD5, PDCD6, PDCD6IP, PDCL3, PDHA1, PDIA4, PDIA6, PDK1, PDLIM1, PDLIM4, PEBP1, PECAM1, PEDS1, PEX16, PFDN1, PFDN2, PFDN6, PFN1, PFN2, PGAM1, PGK1, PGM3, PGP, PHB1, PHB2, PHC2, PHF19, PHGDH, PHLDA1, PHLDA2, PIEZO1, PIGX, PIN1, PIN4, PKM, PKMYT1, PKN1, PLAAT4, PLAUR, PLD3, PLEKHA1, PLEKHA5, PLEKHJ1, PLGRKT, PLK1, PLK2, PLOD2, PLP2, PLPP2, PLS3, PLSCR1, PLSCR4, PML, PMPCA, PMPCB, PMVK, PNKD, PNPLA4, PNRC1, POLD2, POLDIP2, POLDIP3, POLE4, POLR2C, POLR2D, POLR2E, POLR2F, POLR2I, POLR2J, POLR2K, POLR2L, POLR3D, POLR3GL, POLR3K, POP5, POSTN, PPA1, PPDPF, PPHLN1, PPIA, PPIC, PPID, PPIF, PPIG, PPIL1, PPM1F, PPM1G, PPP1CA, PPP1CB, PPP1R11, PPP1R14A, PPP1R14B, PPP1R15A, PPP2R3C, PPP2R5D, PPP2R5E, PPP6C, PPP6R1, PRADC1, PRCP, PRDX1, PRDX2, PRELID1, PRELID3B, PRKAR1A, PRKAR2A, PRKAR2B, PRKCH, PRKDC, PRKX, PRMT1, PROCR, PROX1, PRPF31, PRPF40A, PRPF6, PRPS1, PRPSAP1, PRR7, PRRC2C, PRXL2A, PRXL2B, PSAP, PSIP1, PSMA1, PSMA7, PSMB1, PSMB2, PSMB4, PSMC2, PSMC4, PSMC5, PSMD1, PSMD10, PSMD13, PSMD14, PSMD2, PSMD3, PSMD9, PSME3IP1, PSMG1, PSMG3, PSMG4, PTBP1, PTBP3, PTCD3, PTGES3, PTGR1, PTMS, PTP4A2, PTP4A3, PTPA, PTPMT1, PTPN11, PTPRA, PTTG1, PUDP, PXMP2, PXN, PYCARD, PYCR1, PYGB, QTGAL, QTRT1, R3HDM4, RAB13, RAB15, RAB18, RAB32, RAB8B, RABAC1, RABGGTB, RAD1, RAD23A, RAD51C, RAF1, RALB, RALY, RAMP1, RAMP2, RAMP3, RAN, RANBP1, RANGAP1, RAP1B, RAP2A, RAPGEF1, RARG, RASA4, RBBP6, RBBP7, RBBP8, RBFA, RBFOX2, RBIS, RBM15B, RBM17, RBM23, RBM25, RBM3, RBM39, RBM7, RBM8A, RBMX, RBP1, RCC1, RCN2, RDX, RECQL, REEP3, REEP5, RER1, REXO2, RFC2, RFC4, RFLNB, RFX1, RGCC, RHEB, RHOB, RHOBTB3, RHOG, RHOQ, RHOT2, RIC8A, RING1, RIPK2, RNASEH2B, RNF115, RNF126, RNF135, RNF138, RNF145, RNF187, RNF216, RNF217, RNF26, RNF7, RNMT, RNPEPL1, RNPS1, ROBO4, ROCK1, ROGDI, RPA1, RPA3, RPAIN, RPL39L, RPL7L1, RPTOR, RRAS, RRM2, RSL1D1, RTL8A, RTL8B, RTL8C, RTN4, RUSF1, RUVBL1, RUVBL2, RWDD4, RYK, S100A13, S100A6, S100B, SAMD1, SAMD4A, SAMM50, SAPCD2, SARAF, SBDS, SBNO1, SCAMP1, SCAMP3, SCAMP4, SCARA3, SCCPDH, SCD, SCD5, SCP2, SDAD1, SDF2L1, SDHB, SDHC, SDR39U1, SEC11A, SEC13, SEC14L1, SEC23IP, SEC61A1, SEC61B, SELENOH, SELENOK, SELENOM, SELENON, SELENOT, SELENOW, SEMA3G, SERINC2, SERINC3, SERPINB1, SERPINE2, SERPINH1, SERTAD2, SET, SETD3, SETD9, SETDB1, SF3A2, SF3B2, SF3B4, SFRP1, SFT2D2, SGPL1, SH2B3, SH2D3C, SH3BGRL3, SH3GLB1, SH3GLB2, SHB, SHC1, SHFL, SHMT1, SHMT2, SIGMAR1, SIL1, SINHCAF, SIRAL2, SIVA1, SIX5, SKA2, SKAP2, SKP2, SLBP, SLC14A1, SLC15A4, SLC20A1, SLC20A2, SLC22A23, SLC25A10, SLC25A11, SLC25A19, SLC25A4, SLC26A2, SLC35A4, SLC35C1, SLC35G1, SLC35H1, SLC38A2, SLC39A1, SLC39A3, SLC45A4, SLC61A1, SLC7A11, SLCO2A1, SLIRP, SLMAP, SLTM, SLX9, SMAD9, SMARCA4, SMARCB1, SMARCC1, SMC1A, SMC4, SMIM10, SMIM15, SMIM7, SMIM8, SMS, SMYD4, SNAP47, SNCG, SND1, SNRNP200, SNRNP25, SNRNP70, SNRPA, SNRPB, SNRPD1, SNRPD3, SNRPE, SNRPF, SNRPG, SNRPN, SNU13, SNW1, SNX1, SNX12, SNX5, SOCS3, SOCS4, SORBS2, SOX10, SOX18, SOX4, SP100, SPATS2L, SPC24, SPCS1, SPDL1, SPG21, SPHK1, SPNS1, SPPL2A, SPRY1, SPTBN1, SPTSSA, SQOR, SRA1, SREK1IP1, SRI, SRM, SRP9, SRRM1, SRSF1, SRSF10, SRSF2, SRSF3, SRSF6, SRSF9, SS18L2, SSB, SSBP3, SSRP1, ST13, ST3GAL1, ST3GAL4, STAB1, STAG2, STARD3, STAT3, STAU1, STIP1, STK25, STMN1, STOM, STRA6, STRN, STT3A, STX10, STX12, STXBP1, SUB1, SUCLA2, SUCLG2, SUMF2, SUMO1, SUMO3, SUPT16H, SUZ12, SVBP, SWAP70, SWI5, SYAP1, SYTL4, TACC1, TADA1, TADA3, TAF13, TALDO1, TANC1, TAP1, TAPBP, TBC1D14, TBC1D22A, TBC1D4, TBC1D5, TBCA, TBCD, TCAIM, TCEAL3, TCEAL4, TCF19, TCF4, TCIM, TCP1, TECR, TFDP1, TFDP2, TFPI, TFPT, TGFB1I1, TGS1, THAP4, THAP5, THBS1, THOC3, THOC6, THOC7, THRAP3, TIMCC, TIMM10B, TIMM22, TIMM23, TIMM8A, TIMM8B, TIMP1, TINF2, TJP1, TK1, TLK2, TLNRD1, TM2D3, TM4SF18, TM9SF3, TMA16, TMBIM6, TMED9, TMEM106C, TMEM11, TMEM116, TMEM123, TMEM135, TMEM141, TMEM147, TMEM14B, TMEM14C, TMEM18, TMEM183A, TMEM203, TMEM222, TMEM259, TMEM39B, TMEM42, TMEM44, TMEM50A, TMEM59, TMEM60, TMEM69, TMEM97, TMF1, TNFRSF12A, TNFRSF1A, TNFSF10, TNFSF12, TNPO3, TNRC6A, TOMM22, TOMM34, TOMM40, TOP1, TOP2B, TOR3A, TP53I3, TPD52, TPI1, TPM2, TPM3, TPM4, TPRKB, TPST2, TPX2, TRAF7, TRAPPC2L, TRAPPC6A, TRIAP1, TRIM26, TRIM27, TRIM4, TRIOBP, TRIP13, TRNAU1AP, TRPM7, TSPAN18, TSPAN4, TSPYL1, TSR1, TSR3, TTC19, TTC3, TTC32, TUBA1B, TUBA1C, TUBB, TUBB2A, TUBB2B, TUBB4B, TUBG1, TUBGCP2, TUFM, TUG1, TWF1, TWF2, TXN, TXN2, TXNDC9, TXNIP, TXNL4A, TYK2, TYMS, TYW3, TYW5, U2SURP, UBA2, UBE2C, UBE2D2, UBE2D3, UBE2D4, UBE2E1, UBE2E3, UBE2F, UBE2G1, UBE2I, UBE2Q1, UBE2S, UBE2T, UBE3A, UBL4A, UBQLN1, UCHL1, UCP2, UFD1, UGP2, UHRF1, UNC50, UPF3A, UQCC2, UQCC3, UQCR10, UQCR11, UQCRB, UQCRC2, UQCRFS1, UQCRQ, URM1, UROS, USO1, USP15, USP16, USP5, UTP11, UTP4, UXS1, VAMP3, VAMP4, VAMP5, VAPA, VARS1, VASP, VAT1, VEZT, VKORC1, VMA22, VOPP1, VPS25, VPS26B, VPS37B, VPS51, VWA1, VWF, WAC, WAPL, WASHC3, WASHC4, WDR18, WDR26, WDR33, WDR43, WDR74, WDR76, WDSUB1, WIZ, WSB1, WWC2, WWP1, WWTR1, XPNPEP3, XRCC2, XRCC6, XXYLT1, YARS1, YARS2, YBX1, YIF1A, YIPF3, YKT6, YPEL2, YPEL3, YPEL5, YTHDF2, YTHDF3, YWHAE, YWHAH, YWHAQ, ZBED11, ZBTB7A, ZC3H18, ZC3H7A, ZDHHC7, ZFP36L1, ZFP36L2, ZFYVE19, ZHX1, ZMAT2, ZNF148, ZNF197, ZNF22, ZNF32, ZNF397, ZNF511, ZNF518A, ZNF580, ZNF593, ZNF770, ZNHIT3, ZRANB2, ZWILCH, ZWINT
Column: jciinsight-9-171821-s099.xlsx-CC_vs_CTRL_LECVII_DE-Unnamed_0

Paper: PMC10906450 (part 3 of 4)
